Paper: PMC2882628
Gene lists read by software from the paper's tables and supplementary files (Rummagene). Names were converted to human gene symbols, whatever the organism studied; row order is not kept.

Column: v1.xml-Table_1-Gene
Genes (7): CCL2, TLR1, TLR2, TLR3, TLR4, TLR5, TLR7
